Paper: PMC10818136
Source: Rummagene, which extracts columns of genes from supplementary tables. Genes are given as human symbols even where the study used another organism, and not in the table's order.

Column: vbad116_supplementary_data.pdf-4-Target
Genes (13): ABCB1 ADRA1A ANXA1 CES1 CYP2C19 CYP2C8 CYP2D6 CYP3A5 DRD2 HSD11B2 HTR2A NOS2 NR3C1

Column: vbad116_supplementary_data.pdf-4-Target_1
Genes (15): ABCB11 ABCC4 ADRA2B ADRB2 ALB CHRM1 CYP2B6 CYP2C8 HSD11B1 HTR6 SERPINA6 SLC22A8 SLCO1A2 SLCO1B1 SLCO1B3
